Gene lists read by software from the paper's tables and supplementary files (Rummagene). Names were converted to human gene symbols, whatever the organism studied; row order is not kept.

Genes (14): ADAM11, AKT1, CCN2, CXCL10, EDN2, FOS, GABRA1, IL11, JUN, LAMA1, NID1, PREX1, PXDN, SOX17
Column: 41598_2019_53123_MOESM1_ESM.docx-0-Selected_genes
Caption: The epithelium from the 3 ‘haze predisposed’ and **1**  Supplementary table 1

Genes (20): ACTA2, BMP7, COL1A1, COL3A1, COL4A1, COL5A1, COL5A2, COL5A3, COL6A1, EGFR, FN1, IL1B, IL6, LAMA5, MMP14, MMP2, MMP9, TIMP1, VIM, WNT3A
Column: 41598_2019_53123_MOESM1_ESM.docx-1-Selected_genes
Caption: The epithelium from the 3 ‘haze predisposed’ and **1**  Supplementary table 1

Genes (7): COL3A1, COL5A1, COL5A2, COL5A3, COL6A1, LAMA1, LAMA5
Column: 41598_2019_Article_53123.nxml--Functional_pathways
Caption: PREX1 (phosphatidylinositol-3,**4**)  Validation of genes from microarray in control and haze predisposed cohort using real time quantitative PCRControlsSignaling factorExtra cellular matrix relatedLAMA1LAMA5COL3A1COL5A1COL5A2COL5A3COL6A1COL12

Paper: PMC6861263
